Paper: PMC9853064 (part 3 of 11)
Source: Rummagene, which extracts columns of genes from supplementary tables. Genes are given as human symbols even where the study used another organism, and not in the table's order.

Column: DataSheet_2.xlsx-c6-gene
Caption: as determined by Seurat’s FindAllMarkers, across all clusters. Complete gene lists are given in **Supplementary File 2**  Click here for additional data file
Genes (1816): AAMP, ABCG1, ABHD13, ABHD6, ABI1, ABTB2, ACAA2, ACAT2, ACBD3, ACBD6, ACIN1, ACOT7, ACP1, ACSL3, ACTG1, ACTL6A, ACTN1, ACTR1A, ACTR2, ACTR3, ACVRL1, ADAM15, ADAM17, ADAM8, ADAM9, ADAT1, ADCK2, ADCY6, ADD1, ADGRG6, ADH5, ADM2, ADNP, ADORA2A, ADRM1, ADTRP, AEBP2, AFDN, AFF4, AFTPH, AGFG1, AGRN, AHCYL1, AHI1, AHSA1, AIDA, AIMP1, AKAP13, AKAP5, AKIRIN1, AKNA, ALAS1, ALCAM, ALDH3A2, ALDH4A1, ALDOA, ALG2, ALYREF, ANAPC15, ANAPC5, ANKH, ANKIB1, ANKRD12, ANKRD13A, ANKRD16, ANO6, ANTXR2, ANXA3, ANXA4, ANXA5, ANXA7, AP1G2, AP1S3, AP2B1, AP5Z1, APBB2, APLP1, APOBEC3H, APPL1, ARCN1, ARF1, ARF3, ARF4, ARGLU1, ARHGAP10, ARHGAP22, ARHGAP28, ARHGAP31, ARHGAP32, ARHGEF2, ARHGEF3, ARID4A, ARID4B, ARID5B, ARIH1, ARL13B, ARL6IP1, ARPC1A, ARPC1B, ARPC3, ARPC5, ARPP19, ARRB1, ARRDC1, ARRDC2, ARSA, ART3, ASAH1, ASAP1, ASF1A, ASH1L, ASXL1, ATF1, ATF3, ATF4, ATF7IP, ATG101, ATG12, ATG16L1, ATG2A, ATG4D, ATL2, ATP2B1, ATP5MF, ATP5MG, ATP5MJ, ATP6V0B, ATP6V0D1, ATP6V0E1, ATP6V1A, ATP6V1B2, ATP6V1C1, ATP6V1E1, ATP6V1F, ATRX, ATXN1L, ATXN7, AZIN1, B2M, B3GALT2, B4GALT1, B4GALT4, B4GALT5, B9D2, BAHD1, BANF1, BASP1, BATF, BATF3, BAX, BAZ1A, BAZ1B, BAZ2A, BAZ2B, BBX, BCAR3, BCAS4, BCKDHA, BCKDHB, BCL2A1, BCL2L1, BCL2L11, BCL2L14, BCL6, BCLAF1, BCOR, BECN1, BEND7, BET1L, BIRC2, BIRC3, BIRC6, BLTP3A, BMP2K, BOD1L1, BRD10, BRD2, BRD4, BRI3, BRK1, BRMS1L, BRWD1, BRWD3, BSDC1, BSG, BTBD7, BTF3, BTG1, BUD31, C8G, CA2, CAB39, CACNB3, CALCOCO2, CALM1, CALM2, CALM3, CALML5, CALR, CAMK2D, CAMTA2, CAP1, CAPN1, CAPNS1, CAPRIN1, CAPZA1, CAPZA2, CAPZB, CARMIL1, CARS1, CASC3, CASTOR1, CBX4, CCDC112, CCDC117, CCDC126, CCDC136, CCDC186, CCDC28B, CCDC88A, CCDC9, CCL19, CCL22, CCM2, CCNC, CCNDBP1, CCNG1, CCNG2, CCNI, CCNT1, CCNT2, CCR7, CCSER2, CCT4, CD151, CD200, CD274, CD2BP2, CD300LG, CD40, CD46, CD47, CD48, CD5, CD63, CD74, CD81, CD82, CD83, CDC37, CDC42, CDC42BPA, CDC42BPB, CDC42EP3, CDC42EP4, CDC42SE2, CDK11B, CDK12, CDK13, CDK14, CDK16, CDK17, CDKN1A, CDKN2D, CDS2, CDYL, CELF2, CEND1, CEP120, CEP128, CEP170, CEP350, CERS6, CETN2, CFL1, CFLAR, CGNL1, CHAC2, CHD1L, CHD2, CHD3, CHD4, CHD7, CHD8, CHD9, CHKA, CHMP3, CHN1, CHRNE, CHST3, CHTOP, CIRBP, CKAP2, CLASP1, CLASP2, CLDN4, CLDND1, CLIC2, CLIC4, CLINT1, CLIP1, CLK1, CLK4, CLPTM1, CLTA, CLTC, CNDP2, CNN2, CNOT1, CNOT4, CNOT9, CNRIP1, COMMD1, COMT, COPS9, CORO1B, CORO1C, COTL1, COX4I1, COX7A1, COX7B, COXFA4, CPEB4, CPNE2, CPSF6, CPT1A, CRAT, CREBBP, CRIP1, CRISPLD2, CSDE1, CSNK1A1, CSNK1G1, CSNK1G2, CSNK1G3, CSNK2A2, CSRNP1, CSRP1, CST3, CST7, CTBP2, CTDNEP1, CTNNA1, CTSB, CTSH, CTTNBP2NL, CUL1, CUL7, CXCL10, CXCL16, CXCL9, CXCR4, CYB5B, CYFIP1, CYLD, CYP51A1, CYRIA, CYSTM1, CYTH1, CYTH2, CYTIP, DAAM1, DAP3, DAPK1, DAPP1, DAZAP2, DCAF15, DCAF6, DCLK3, DCTN1, DCTN2, DCTN3, DCUN1D4, DDA1, DDHD1, DDIT4, DDR1, DDX17, DDX31, DDX5, DDX6, DEDD, DEGS1, DENND1B, DENND4A, DENND4C, DENND5A, DEPDC5, DEPDC7, DESI1, DHPS, DHTKD1, DHX16, DHX58, DHX8, DHX9, DIABLO, DIPK1A, DIXDC1, DLG1, DLGAP4, DLL3, DNAI4, DNAJA1, DNAJA2, DNAJB1, DNAJB4, DNAJB6, DNAJC15, DNAJC17, DNAJC18, DNAJC4, DNAJC7, DNASE1L1, DNASE1L3, DNASE2, DNPEP, DOCK4, DOK5, DPH5, DPP3, DPYSL2, DRG1, DTNBP1, DUSP2, DUSP5, DYM, DYNC1H1, DYNC1I2, DYNC1LI1, DYNC1LI2, DYNLL1, DYNLL2, DYNLRB1, DYRK1A, EBI3, ECD, ECM1, ECPAS, EDC3, EDF1, EEA1, EEF1A1, EEF1D, EEF1G, EEF2, EFHD2, EFR3B, EHD1, EIF1, EIF2B4, EIF2S2, EIF2S3, EIF3CL, EIF3D, EIF3E, EIF3F, EIF3M, EIF4A2, EIF4B, EIF4EBP2, EIF4G2, EIF4H, EIF5B, ELF4, ELK3, ELMO1, ELOB, ELOC, ELOVL5, EMD, EMILIN2, ENSA, EP300, EP400, EPB41, EPC1, EPHX1, EPS15, EPSTI1, ERAP1, ERAP2, ERC1, ERGIC3, ERICH1, ERLIN2, ESAM, ESD, ETV3, ETV6, EVA1B, EWSR1, EXOC3L4, EXOC6, EYA2, EZH2, EZR, F3, FAABTP, FADD, FADS1, FADS2, FAM117A, FAM149A, FAM162A, FAM174A, FAM177A1, FAM184A, FAM229A, FAM234B, FAM241A, FAM32A, FAM3A, FAM50A, FAM76B, FAR1, FARP1, FAS, FAU, FBRS, FBXL17, FBXO2, FBXO22, FBXO34, FBXW12, FBXW2, FBXW5, FCHO1, FCHSD2, FDFT1, FDPS, FER, FGF9, FLNA, FLNB, FLOT1, FLT3, FLYWCH2, FMNL3, FNBP1, FNBP4, FOXO1, FOXS1, FRG1, FSCN1, FSTL3, FTH1, FUBP1, FUCA2, FUNDC1, FUNDC2, FXR1, FYTTD1, G6PD, GABARAP, GABARAPL1, GABARAPL2, GABBR1, GABPB1, GADD45B, GALK1, GALNT7, GAN, GARRE1, GATAD2B, GATD1, GATD3, GBP5, GCC2, GCDH, GCHFR, GCLM, GCSAM, GCSH, GDI1, GDPD5, GET3, GFPT1, GGA2, GGNBP2, GHITM, GINM1, GJA4, GK5, GKAP1, GLDC, GLRX5, GLTP, GLYR1, GMCL1, GMPR, GMPS, GNAI2, GNAI3, GNAS, GNB1, GNB4, GNB5, GNG5, GNG8, GNL1, GOLGA2, GOLGB1, GOLPH3, GOSR2, GOT2, GPAT4, GPATCH8, GPBAR1, GPBP1, GPR108, GPR132, GPR15LG, GPR52, GPS2, GPX3, GPX4, GRAMD2A, GRINA, GRK3, GRSF1, GSTP1, GTF2A1, GTF2A2, GTF3C1, GTPBP1, GTPBP2, GTPBP3, GUSB, H2AC6, H2BC5, H3-3A, H3-3B, HACD2, HAUS7, HAUS8, HBP1, HCCS, HDAC1, HDGFL2, HDGFL3, HECTD4, HELZ, HES4, HINT1, HIVEP1, HK1, HLX, HMG20B, HMGA1, HMGCL, HMGCR, HMGCS1, HMGN1, HNRNPA1, HNRNPA2B1, HNRNPD, HNRNPDL, HNRNPH1, HNRNPH3, HNRNPK, HNRNPLL, HNRNPM, HNRNPU, HNRNPUL1, HNRNPUL2, HP1BP3, HSBP1, HSD17B12, HSP90AA1, HSP90AB1, HSPA1A, HSPA5, HSPA8, HSPB1, HUWE1, HYAL1, HYAL2, HYPK, ICAM1, IDE, IDO1, IER3, IER5L, IFI27L2, IFIH1, IFNAR1, IFNGR2, IFRD1, IGBP1, IKBKB, IKBKG, IL12B, IL15, IL17RC, IL21R, IL27, IL2RG, IL4I1, IL4R, ILK, IMPA1, IMPDH1, INPP5B, INPP5F, INPP5K, INPPL1, INTS6, IPMK, IPO7, IQCC, IQGAP1, IRAK2, IRF1, IRF2, IRF3, IRF4, ISG15, ISG20, ISOC2, IST1, ITFG1, ITGB1, ITM2C, ITPKB, ITPR1, IVD, IWS1, JAG1, JAK1, JAK2, JAK3, JAML, JDP2, JMJD1C, JOSD2, JUNB, JUND, KARS1, KAT2B, KAT6A, KATNIP, KCMF1, KCNK12, KCNK6, KCNN1, KCTD10, KCTD11, KCTD20, KDELR1, KDM2A, KDM2B, KDM5C, KDM6B, KDM7A, KEAP1, KHDRBS1, KIAA0513, KIDINS220, KIF13B, KIF1C, KIF2A, KIF3B, KIF5B, KIF5C, KLF5, KLF6, KLF7, KLHDC10, KLHL27, KMT2A, KMT2C, KMT2D, KMT2E, KPNA3, KPNA4, KPNA6, KPNB1, KRAS, KRI1, KRIT1, KTN1, LAMP2, LAMP3, LAP3, LAPTM4A, LAPTM4B, LARP1, LAT, LDLRAD3, LENG1, LENG8, LGALS1, LGMN, LHPP, LIG3, LIMA1, LIMCH1, LIMK1, LLGL1, LMBR1L, LMBRD1, LMF2, LMNB1, LMO2, LMO7, LNPEP, LONRF1, LPCAT1, LRCH3, LRCH4, LRIF1, LRPAP1, LRRFIP2, LRRK1, LRRK2, LSM14A, LSP1, LTA4H, LY75, LYPLA1, MACO1, MAD2L2, MAFF, MAGI3, MAGT1, MALT1, MAN1A1, MAN2B1, MAP1LC3A, MAP2K1, MAP2K2, MAP3K1, MAP3K14, MAP4, MAP4K4, MAPK1, MAPK1IP1L, MAPK3, MAPK6, MAPK8, MAPRE1, MARCHF5, MARCHF7, MARCKS, MARCKSL1, MARVELD1, MATR3, MBD2, MBNL2, MCCC1, MCL1, MCOLN2, MCOLN3, MCRIP1, MCRS1, MCU, MDC1, MDFIC, MDK, MDM2, MDM4, MED12, MED13, MED19, MED25, MEMO1, MEN1, MEX3C, MFF, MGA, MGLL, MGRN1, MIA3, MICALL1, MICU1, MIER1, MIER3, MIGA1, MIMS2, MINK1, MLLT10, MOB1A, MOB1B, MOB3A, MORC3, MORF4L1, MOV10, MPHOSPH8, MPZL1, MRE11, MRFAP1L1, MSL1, MSMO1, MSN, MSRB3, MT-CO1, MT-CO3, MT-ND1, MT-ND5, MTF2, MTHFD2, MTM1, MTMR12, MTMR4, MTSS1, MVK, MVP, MXD1, MYB, MYEF2, MYH10, MYH9, MYL12A, MYL6, MYL9, MYO1C, MYO1G, MYO5A, MYO6, MYO9A, MYO9B, N4BP1, N4BP2L1, N4BP2L2, NAB2, NACA, NACC1, NADK, NAIF1, NAMPT, NAP1L1, NCBP1, NCOA2, NCOA3, NCOA4, NCOA7, NCOR1, NCOR2, NDST2, NDUFA1, NDUFA3, NDUFB11, NDUFB2, NDUFB8, NECTIN2, NEDD1, NEDD4L, NEDD8, NEK3, NELFA, NET1, NF2, NFE2L1, NFE2L2, NFE2L3, NFIC, NFKB1, NFKB2, NFKBIA, NFKBIB, NFKBID, NFYA, NGRN, NIBAN1, NIN, NINJ1, NIPBL, NKTR, NMNAT1, NMT1, NOCT, NOL4L, NONO, NPAS2, NPEPPS, NPLOC4, NR4A3, NRAS, NRDC, NRM, NRP2, NSD1, NSD3, NSMCE1, NTAN1, NUB1, NUCB1, NUDC, NUDT4, NUGGC, NUP107, NUPR1, NUPR2, NXF1, NXN, OAT, OAZ1, ODF2L, OGA, OGDH, OGFRL1, ORAI2, ORMDL2, OS9, OSBPL9, OSTF1, OTUB1, OTUD5, OTULIN, OXA1L, OXTR, P2RY10, PABPC1, PABPN1, PACS1, PACSIN2, PAFAH1B1, PAIP1, PALM2AKAP2, PALS1, PAN3, PANK3, PAOX, PAPOLA, PARM1, PARP10, PARP11, PARP12, PAXBP1, PAXX, PCBP1, PCBP2, PCCA, PCGF5, PCMTD1, PCNP, PCNX1, PCOLCE, PDCD1LG2, PDCD6IP, PDE3B, PDE4B, PDE6D, PDGFD, PDGFRL, PDHB, PDIA3, PDIA6, PDLIM4, PDZD11, PDZD8, PEAK1, PELI1, PET100, PEX11G, PFDN4, PFDN5, PFKFB3, PFKL, PFN1, PGRMC1, PHACTR1, PHAX, PHC1, PHF1, PHIP, PHKG2, PI4K2A, PI4KA, PIAS3, PIK3C2B, PIK3C3, PIK3R3, PIM1, PIN1, PIP4K2A, PIP5K1A, PKM, PKN3, PLA2G5, PLAA, PLAAT3, PLBD2, PLCL2, PLD2, PLEK, PLEKHA1, PLEKHJ1, PLEKHM2, PLEKHO1, PLIN2, PLK2, PLVAP, PLXNC1, PMAIP1, PMF1, PML, PNISR, PNN, PNP, PNPLA6, PNRC1, POGLUT1, POLDIP3, POLR2A, POU2F1, PPA1, PPFIA1, PPIB, PPM1A, PPM1B, PPM1D, PPP1CA, PPP1CB, PPP1R10, PPP1R11, PPP1R12A, PPP1R14A, PPP1R15A, PPP1R15B, PPP1R18, PPP1R2, PPP1R37, PPP1R9A, PPP2CA, PPP2CB, PPP2R1A, PPP2R2A, PPP2R3C, PPP2R5A, PPP2R5E, PPP3R1, PPP4C, PPP4R2, PPP4R3B, PPP6C, PPP6R3, PQBP1, PRAF2, PRDM2, PRDX2, PRDX3, PREX1, PRKAG1, PRKAG2, PRKAR1A, PRKCA, PRKCD, PRKCI, PRKCQ, PRKCSH, PRKCZ, PRMT2, PRMT9, PRPF31, PRPF40A, PRPF6, PRR13, PRR14, PRR14L, PRRC2A, PRRC2B, PRRC2C, PRSS12, PRSS2, PRXL2A, PSMA1, PSMA2, PSMA3, PSMA4, PSMB1, PSMB2, PSMB4, PSMB6, PSMC1, PSMC3, PSMC4, PSMC6, PSMD1, PSMD11, PSMD13, PSMD14, PSMD2, PSMD3, PSMD4, PSMD7, PSMD8, PSME1, PSME2, PSMG4, PSPC1, PTCD2, PTCH2, PTDSS1, PTGER4, PTGES3, PTGIR, PTK2, PTK2B, PTMS, PTOV1, PTP4A1, PTPN1, PTPN11, PTPRA, PTPRE, PVR, PWWP2A, PXMP2, R3HCC1L, R3HDM4, RAB10, RAB2A, RAB33B, RAB4A, RAB5B, RAB5C, RAB6A, RAB8B, RAB9A, RABEPK, RABGAP1L, RABGEF1, RACK1, RAD18, RAD21, RAD52, RAF1, RALA, RALGAPA1, RALGPS1, RALY, RANBP2, RAP2B, RAP2C, RAPGEF2, RARRES2, RASA2, RASSF2, RASSF3, RASSF5, RB1, RBBP4, RBBP6, RBM12, RBM23, RBM25, RBM27, RBM39, RBM43, RBM5, RBM6, RBPJ, RBX1, RCC2, RCN2, RCOR1, RDX, REEP3, REL, RELA, RELB, RELCH, RELT, REPS1, REST, RETSAT, REV3L, RFX1, RGS1, RGS16, RHBDD2, RHBDD3, RHBDF1, RHOA, RHOC, RHOF, RHOG, RIC1, RIPK2, RNASEL, RND1, RNF10, RNF114, RNF115, RNF13, RNF145, RNF150, RNF167, RNF19A, RNF19B, RNF34, RNF4, RNH1, RP2, RRAGC, RRAS, RRAS2, RSBN1L, RSF1, RSRC2, RTF1, RTN3, RTN4, RTRAF, RUBCN, RUBCNL, RUNX2, RYBP, S100A11, S1PR1, S1PR5, SAFB, SAFB2, SAMSN1, SAP130, SAP25, SAP30L, SARNP, SBDS, SBF1, SBNO1, SBNO2, SC5D, SCAF8, SCAPER, SCCPDH, SCLY, SCYL1, SDHA, SDHAF2, SEC11A, SEC11C, SEC24B, SEC61A2, SEC61B, SELENON, SELENOT, SELPLG, SEM1, SEMA7A, SEPTIN10, SEPTIN11, SEPTIN7, SEPTIN9, SERBP1, SERF2, SERINC1, SERINC5, SERPINB1, SERPINB6, SERPINB9, SERTAD1, SERTAD2, SERTAD3, SESN3, SESTD1, SET, SETD5, SETX, SF1, SF3B1, SFMBT1, SFPQ, SFR1, SGK1, SGPL1, SGPP1, SH2D3A, SH3GLB1, SH3KBP1, SHISA4, SHISA5, SHKBP1, SHOC2, SIAH2, SIK2, SIN3A, SINHCAF, SIPA1L1, SKIL, SLAMF1, SLAMF7, SLC15A4, SLC25A17, SLC25A22, SLC25A24, SLC25A25, SLC25A29, SLC25A3, SLC25A5, SLC25A51, SLC25A6, SLC27A1, SLC27A3, SLC2A1, SLC2A6, SLC2A8, SLC30A1, SLC30A4, SLC39A13, SLC3A2, SLC4A2, SLC66A3, SLC6A12, SLC6A9, SLC71A1, SLC7A1, SLC7A11, SLC9A1, SLCO4C1, SLCO5A1, SLIRP, SLK, SLU7, SLX4IP, SMAGP, SMAP2, SMARCA4, SMARCA5, SMARCC1, SMARCE1, SMC6, SMDT1, SMG1, SMG7, SMIM12, SMIM7, SMURF2, SNAP29, SNRNP27, SNRPC, SNTB2, SNUPN, SNW1, SNX14, SNX20, SNX22, SNX4, SNX5, SNX6, SNX9, SOCS2, SOD1, SON, SP1, SPAG9, SPART, SPECC1L, SPEN, SPIN1, SPINT2, SPNS1, SPOCK2, SPOP, SPPL2A, SPPL3, SPRED1, SPTAN1, SPTLC2, SQLE, SQSTM1, SREBF1, SREBF2, SREK1, SRGAP2, SRGN, SRRM1, SRRM2, SRSF3, SRSF5, SS18, SSH1, SSR1, SSR2, ST13, ST18, ST3GAL2, ST3GAL6, ST7, ST8SIA4, STAMBP, STAP2, STARD3, STAT3, STAT4, STAT5A, STAT5B, STAT6, STK10, STK17B, STK24, STK3, STK38, STK4, STMP1, STRIP2, STX11, STX4, STX5, STXBP2, STXBP3, SUB1, SUCO, SUDS3, SUGP2, SUGT1, SUMO2, SUOX, SUPT4H1, SVBP, SWAP70, SWT1, SYNGR2, SZRD1, TAB2, TACC1, TAF10, TAF1D, TAF5L, TAGLN2, TALDO1, TANGO6, TANK, TAOK3, TAPBP, TAPBPL, TAX1BP1, TAX1BP3, TBC1D10A, TBC1D10B, TBC1D4, TBC1D8, TBCA, TBCB, TBCC, TBL1X, TCAF1, TCAF2, TCERG1, TCF20, TCF7, TCIRG1, TDG, TDRD7, TENT5A, TERF2IP, TFPT, TFRC, TGFBR1, TGIF2, TGS1, THRAP3, THTPA, TIA1, TIMM44, TK1, TLE4, TLK2, TLR3, TM2D2, TM4SF5, TMBIM4, TMBIM6, TMC4, TMCC3, TMED9, TMEM11, TMEM131, TMEM134, TMEM141, TMEM150C, TMEM160, TMEM170A, TMEM184B, TMEM220, TMEM229B, TMEM231, TMEM248, TMEM256, TMEM35A, TMEM38A, TMEM39A, TMEM39B, TMEM40, TMEM41B, TMEM50A, TMEM59, TMEM63B, TMEM9, TMOD3, TMSB4X, TMT1A, TMTC4, TMUB1, TNFAIP3, TNFRSF13C, TNFRSF1B, TNFRSF9, TNFSF13B, TNIP1, TNIP2, TNK2, TNNI2, TNPO1, TNPO2, TOB1, TOMM34, TOP2B, TOPORS, TOR3A, TP53BP1, TPM1, TPM3, TPM4, TPRG1L, TPT1, TRA2A, TRA2B, TRAF1, TRAF2, TRAF3, TRAF4, TRAF5, TRAF6, TRAF7, TRAFD1, TRAPPC10, TRAPPC3, TRAPPC5, TREX1, TRIB1, TRIM21, TRIM26, TRIM31, TRIM68, TRIO, TRIOBP, TRIP10, TRIP12, TRIP4, TRIR, TRMT10A, TRPC4AP, TRPM7, TRPV2, TSC22D2, TSKU, TSLIG1, TSPAN13, TSPAN17, TSPAN3, TSPAN33, TTC3, TUBA1A, TUBA1B, TUBA1C, TUBB, TUBB4A, TUBB4B, TUBB6, TXN, TXNDC11, TXNDC9, TXNL1, TXNRD1, TYROBP, U2AF1, UBA1, UBA52, UBA6, UBAC2, UBAP1, UBB, UBC, UBD, UBE2F, UBE2G1, UBE2I, UBE2L3, UBE2L6, UBE2N, UBE2Q2, UBE2S, UBE2W, UBE2Z, UBE4A, UBFD1, UBL3, UBQLN1, UBR4, UBTF, UBXN1, UBXN4, UBXN7, UCHL1, UCP2, UNC13D, UNC45A, UPF2, UQCR10, UQCRH, USP11, USP12, USP14, USP18, USP22, USP33, USP34, USP9X, UXT, VAMP2, VAMP5, VCP, VDAC2, VEGFB, VEGFC, VIPAS39, VIRMA, VPS26B, VPS54, VRK2, VSIG10L, WAPL, WARS1, WBP2, WDR1, WDR11, WDR25, WDR44, WDR47, WDR48, WDR7, WDR77, WNK1, WWP2, XPO1, XPO4, XRCC6, YAF2, YBEY, YBX1, YEATS4, YIF1B, YIPF2, YIPF6, YPEL5, YTHDC1, YWHAE, YWHAG, YWHAH, YWHAQ, YWHAZ, ZBP1, ZBTB10, ZBTB17, ZBTB18, ZBTB34, ZBTB38, ZBTB4, ZBTB7A, ZC3H10, ZC3H12C, ZC3H12D, ZC3H7A, ZC3HAV1, ZCRB1, ZDHHC12, ZDHHC13, ZDHHC18, ZEB1, ZFAND2A, ZFAND2B, ZFAND3, ZFAND5, ZFAND6, ZFC3H1, ZFP36L1, ZFP64, ZFR, ZFTRAF1, ZFX, ZFYVE1, ZGPAT, ZMAT2, ZMIZ1, ZMYM2, ZMYM4, ZMYM5, ZMYND15, ZNF205, ZNF207, ZNF217, ZNF276, ZNF281, ZNF292, ZNF296, ZNF358, ZNF366, ZNF385A, ZNF444, ZNF579, ZNF609, ZNF618, ZNF638, ZNF644, ZNF687, ZNF771, ZNF81, ZNFX1, ZNRD2, ZNRF1, ZRANB1, ZYX, ZZEF1

Column: DataSheet_2.xlsx-c7-gene
Caption: as determined by Seurat’s FindAllMarkers, across all clusters. Complete gene lists are given in **Supplementary File 2**  Click here for additional data file
Genes (215): ABI3, ACOD1, ACP2, ACVRL1, ADCY7, ADGRE5, ADORA2B, AIF1, AKAP7, AMDHD2, ANKRD22, ANXA1, ARHGEF10L, ARL4A, ARL6IP1, ARRB2, ASIP, ATP1A1, ATP1B3, ATP7A, BANK1, BATF2, BTG3, BZW1, C2, C3AR1, CALCOCO2, CALD1, CAMK2D, CASP4, CAST, CCDC32, CCDC88C, CCL3, CD180, CD300A, CD300H, CD300LB, CD302, CD38, CD47, CD55, CD59, CD72, CFD, CFP, CLEC12A, CMBL, COLGALT1, COX8A, CPT1A, CSK, CTNNAL1, CTSS, CX3CR1, CXCL10, CYFIP2, CYTIP, DAGLB, DENND10, DOK2, DUSP6, ECE1, EGLN1, EMP3, ENO3, ENPP5, ETV5, FAM111B, FCER1G, FCGR3A, FKBP5, GBP2, GMFG, GNG11, GNG2, GNG7, GPX1, GUCY1B1, HCK, HES1, HMOX1, IFIT2, IFNGR1, IFT27, ITGA4, ITGAL, ITGB1, ITGB2, JDP2, KLF10, LAMTOR2, LAT2, LGALS9, LRP1, LRRC25, LY86, LY96, LYN, MAP3K3, MAP3K8, MBNL2, MED6, MGST1, MID1IP1, MLXIP, MMP19, MS4A7, MT1E, MT2A, MTSS1, NAIP, NCF2, NCF4, NDUFB1, NEDD9, NMI, NOAZFP, NR1H3, NR4A1, NUPR1, OLR1, OSBPL8, PAM, PARP14, PDCD4, PDE3B, PEAK1, PECAM1, PFN1, PGA5, PILRA, PLAC8, PLSCR2, PNP, PREB, PRKCD, PRKCE, PRR13, PRR5L, PSTPIP2, PTGS2, PTP4A2, PTPN12, PTPRC, PTPRR, RAP1B, RASA3, RASGRP2, RHBDF2, RHOG, RIDA, RIN3, RNASE4, RNASE6, RNASET2, RO60, RXRA, S100A11, S100A4, SCIMP, SDCBP, SELL, SERP1, SGK1, SH2D1B, SH2D3C, SIPA1L1, SIRPA, SIRPB1, SKAP2, SLC25A19, SLC2A6, SLC31A2, SLC44A2, SLC46A2, SNX10, SNX18, SNX2, SOD2, SP140L, SPN, SPTSSA, SQOR, SRI, ST6GALNAC2, STEAP3, STK38, STX11, STX2, SULT1A1, TAL1, TARS1, TBXAS1, TCF7L2, TIMP2, TM9SF4, TMCO1, TMEM184B, TMEM51, TNFRSF1B, TNFRSF21, TNFSF10, TRIM47, TSPO, TXNIP, UNC119, VAV3, VSIR, VSTM1, WSB1, XDH, YPEL3, ZEB2, ZFYVE21

Column: DataSheet_2.xlsx-c8-gene
Caption: as determined by Seurat’s FindAllMarkers, across all clusters. Complete gene lists are given in **Supplementary File 2**  Click here for additional data file
Genes (1706): AAAS, AAMP, ABCC5, ABCF1, ABCG1, ABHD13, ABHD4, ABHD6, ABRACL, ABTB2, ACAA1, ACAA2, ACACA, ACAT2, ACBD3, ACBD6, ACIN1, ACSL3, ACSL5, ACTG1, ACTL6A, ACTN1, ACTR2, ACTR3, ADAM15, ADAM17, ADAM8, ADAM9, ADAMTSL4, ADAT1, ADCK2, ADCY6, ADD1, ADGRG6, ADM2, ADNP, ADORA2A, ADTRP, AEBP2, AFDN, AFTPH, AGRN, AGTRAP, AHI1, AIMP1, AKAP13, AKAP5, AKAP9, AKIRIN1, AKNA, ALAS1, ALCAM, ALDH18A1, ALDH4A1, ALDH7A1, ALDOA, ALG2, ALYREF, ANAPC5, ANKH, ANKIB1, ANKRD11, ANKRD12, ANKRD13A, ANKRD44, ANKRD46, ANKRD49, ANO6, ANO9, ANTXR2, ANXA3, ANXA4, AP1S3, AP2B1, AP3D1, AP5Z1, APBB2, APLP1, APOBEC3H, APPL1, ARCN1, ARF1, ARF3, ARFGEF2, ARFRP1, ARGLU1, ARHGAP10, ARHGAP22, ARHGAP28, ARHGAP30, ARHGAP31, ARHGEF2, ARID2, ARID3B, ARID4A, ARID4B, ARID5B, ARIH1, ARL13B, ARL6IP1, ARPC1B, ARPC5, ARPP19, ARRB1, ARRDC1, ARRDC2, ARSA, ASAP1, ASB14, ASF1A, ASH1L, ASXL1, ATAD2, ATF1, ATF4, ATF7IP, ATG101, ATG12, ATG14, ATG16L1, ATG2A, ATG4D, ATL2, ATP13A3, ATP2B4, ATP5F1D, ATP5MF, ATP5MG, ATP5MJ, ATP6V0A1, ATP6V0B, ATP6V0D1, ATP6V0E1, ATP6V1B2, ATP6V1C1, ATP6V1E1, ATRX, ATXN1L, AZIN1, B2M, B4GALT1, B4GALT4, B4GALT5, B9D2, BAD, BAHD1, BANF1, BASP1, BATF, BATF3, BAX, BAZ1A, BAZ1B, BAZ2A, BAZ2B, BBX, BCAS4, BCKDHA, BCKDHB, BCL2A1, BCL2L1, BCL2L11, BCL2L14, BCL3, BCL6, BCLAF1, BCOR, BECN1, BIRC2, BIRC3, BIRC5, BIRC6, BLTP3A, BMF, BMP2K, BOD1L1, BPTF, BRD2, BRD4, BRD7, BRD8, BRI3, BRK1, BRMS1L, BRWD1, BRWD3, BSDC1, BTBD9, BTF3, BTG1, BUD31, C6orf52, C8G, CAB39, CACNB3, CALM1, CALM2, CALM3, CAMSAP1, CAMTA2, CAP1, CAPNS1, CAPZA1, CAPZB, CARS1, CASC3, CASP3, CBX4, CCDC125, CCDC126, CCDC136, CCDC186, CCDC25, CCDC28B, CCDC50, CCDC88A, CCDC9, CCL17, CCL19, CCL22, CCNC, CCNDBP1, CCNG1, CCNG2, CCNI, CCNL2, CCNT1, CCNT2, CCR7, CCSER1, CCSER2, CCT4, CCT6A, CCZ1, CD151, CD200, CD274, CD2BP2, CD40, CD44, CD46, CD47, CD48, CD5, CD82, CD83, CDC37, CDC42, CDC42BPA, CDC42EP3, CDC42EP4, CDC42SE2, CDC7, CDK11B, CDK13, CDK14, CDK16, CDK17, CDK20, CDK5, CDKN1A, CDKN2D, CDS2, CDYL, CDYL2, CELF2, CENATAC, CENPM, CEP120, CEP128, CEP170, CEP20, CEP350, CEP85L, CERS6, CETN2, CFAP36, CFL1, CFLAR, CHAC2, CHAF1B, CHAMP1, CHCHD5, CHD1L, CHD2, CHD3, CHD4, CHD7, CHD8, CHD9, CHKA, CHN1, CHRNE, CHST2, CHST3, CHTOP, CIAPIN1, CIDEA, CIRBP, CKAP2, CLASP2, CLCN7, CLDN4, CLDND1, CLEC6A, CLIC2, CLIC4, CLINT1, CLIP1, CLK1, CLK4, CLPTM1, CLPX, CLTA, CNIH4, CNN2, CNOT1, CNOT4, CNOT7, CNOT8, CNP, CNRIP1, COPS9, CORO1B, CORO1C, COTL1, COX4I1, COX7A1, COX7B, CPAP, CPEB4, CPLANE1, CPNE2, CPSF6, CREBBP, CREBRF, CRIM1, CRIP1, CRISPLD2, CSDE1, CSF2RB, CSNK1A1, CSNK1E, CSNK1G1, CSNK1G3, CSNK2A2, CSRNP1, CSRP1, CTDNEP1, CTDSP2, CTNNA1, CTSB, CTSC, CTSH, CUL1, CUL7, CXCL16, CXCR4, CXCR5, CXXC1, CYB5B, CYFIP1, CYLD, CYP4V2, CYRIA, CYTH1, CYTH2, CYTIP, DAAM1, DAPK1, DAPP1, DAZAP2, DCAF15, DCAF5, DCAF6, DCLK3, DCUN1D5, DDA1, DDB1, DDHD1, DDR1, DDT, DDX17, DDX31, DDX5, DDX6, DEGS1, DENND1C, DENND4A, DENND4C, DENND5A, DEPDC5, DEPDC7, DGCR2, DHPS, DHRS7B, DHTKD1, DHX16, DHX58, DHX9, DIABLO, DICER1, DIPK1A, DIXDC1, DLG1, DLGAP4, DLL3, DMXL2, DNAJA1, DNAJA2, DNAJB4, DNAJB6, DNAJC15, DNAJC17, DNAJC18, DNAJC4, DNAJC7, DNASE1L3, DNM1, DNMT3A, DOCK10, DOCK4, DOK5, DPH5, DPYSL2, DUSP2, DUSP4, DYNC1I2, DYNC1LI1, DYNLL2, DYRK1A, DYSF, DZIP1, ECD, ECM1, EDF1, EEA1, EEF1A1, EEF1G, EEF2, EFHD2, EFR3B, EHBP1L1, EHD1, EHMT1, EIF1, EIF2B4, EIF2S2, EIF2S3, EIF3CL, EIF3D, EIF3E, EIF3F, EIF3H, EIF3K, EIF3L, EIF3M, EIF4A2, EIF4A3, EIF4B, EIF4EBP2, EIF4G2, EIF4H, EIF5B, ELAVL1, ELK3, ELOA, ELOB, ELOC, EMILIN2, ENOPH1, EP300, EP400, EPAS1, EPB41, EPC1, EPS15, EPSTI1, ERAP1, ERAP2, ERC1, ERGIC3, ESAM, ETV3, ETV6, EVA1B, EWSR1, EXOC6, EXOC7, EYA2, EZH1, EZH2, EZR, F11R, FAABTP, FABP5, FADD, FADS1, FADS2, FAM107B, FAM117A, FAM149A, FAM174A, FAM184A, FAM229A, FAM32A, FAM3A, FAM76B, FAS, FAU, FBRSL1, FBXL17, FBXO2, FBXO34, FBXO9, FBXW11, FBXW2, FBXW5, FCHO1, FCHSD2, FDFT1, FER, FGF9, FKBP8, FLNA, FLNB, FLOT1, FLT3, FLYWCH2, FMR1, FN1, FNBP1, FNBP4, FNIP1, FOXO1, FOXS1, FRMD8, FSCN1, FUBP1, FUCA2, FUNDC1, FXR1, FYTTD1, G6PD, GABARAP, GABARAPL1, GABARAPL2, GADD45A, GADD45B, GALK1, GALNS, GALNT7, GAN, GARRE1, GAS2L1, GATAD2B, GATD3, GCC2, GCDH, GCHFR, GCLM, GCSAM, GDF11, GDI1, GFPT1, GGA2, GGCT, GGNBP2, GGT5, GHITM, GINM1, GJA4, GK5, GLDC, GLIPR2, GLMN, GLRX5, GLTP, GLYR1, GMCL1, GMPS, GNAI2, GNAI3, GNB1, GNB5, GNG5, GOLGA2, GOLGA5, GOLGB1, GOLPH3, GOT2, GPAT4, GPATCH8, GPBP1, GPC1, GPKOW, GPR108, GPR132, GPR15LG, GPR183, GPR52, GPS2, GPX4, GRAMD2A, GRB2, GRHPR, GRK3, GRSF1, GSN, GSTP1, GSTT2, GTF2A1, GTF2E2, GTF2I, GTF3C1, GTF3C2, GTPBP2, GTPBP3, GUSB, GYS1, H2AZ2, H3-3A, H3-3B, HACL2, HAUS6, HAUS8, HBP1, HCCS, HCLS1, HDAC1, HDGFL3, HECTD1, HELZ, HINT1, HIPK2, HIVEP1, HK1, HLX, HMBOX1, HMG20B, HMGA1, HMGCL, HMGN1, HNRNPA1, HNRNPA2B1, HNRNPDL, HNRNPH1, HNRNPH3, HNRNPK, HNRNPLL, HNRNPM, HNRNPR, HNRNPU, HNRNPUL2, HP1BP3, HPCAL1, HS3ST1, HSBP1, HSD17B12, HSP90AA1, HSP90AB1, HSPA14, HSPA1A, HSPA5, HSPB1, HUWE1, HYAL1, HYAL2, IBTK, ICAM1, IDO1, IDO2, IER3, IER5L, IFI27L2, IFI30, IFIH1, IGHMBP2, IK, IKBKB, IKZF2, IL15, IL17RC, IL20RB, IL21R, IL2RG, IL4I1, IL4R, ILK, IMPA1, IMPDH1, INPP5B, INPP5F, INPP5K, INTS3, IP6K2, IPMK, IPO7, IQCC, IRAK2, IRAK3, IRF1, IRF2, IRF3, IRF4, ISCU, ISG15, ISOC2, ITGA4, ITGB3, ITM2C, IWS1, JADE2, JAG1, JAK1, JAK3, JARID2, JMJD1C, JUNB, KANSL1, KANSL2, KARS1, KAT2B, KAT6A, KAT7, KATNIP, KCMF1, KCNK12, KCNK6, KCNN1, KCTD11, KCTD20, KDELR1, KDM2A, KDM2B, KDM4A, KDM5A, KDM5C, KDM6A, KDM6B, KDM7A, KEAP1, KHDC4, KHDRBS1, KIAA0513, KIAA1671, KIF13B, KIF1C, KIF2A, KIF3B, KIF5B, KIFBP, KIRREL2, KLF7, KLHDC10, KMT2A, KMT2C, KMT2D, KMT5B, KPNA2, KPNA3, KPNA4, KPNB1, KRAS, KRI1, KTN1, KYNU, LAMP2, LAMP3, LAP3, LAPTM4B, LARP1, LAT, LDB1, LENG8, LGMN, LIG3, LIMA1, LIMCH1, LIPG, LITAF, LLGL1, LMBR1L, LMF2, LMNB1, LONRF1, LPCAT1, LRCH3, LRCH4, LRIF1, LRPAP1, LRRC1, LRRFIP1, LRRK1, LSM14A, LSP1, LY75, LYN, M6PR, MACO1, MAD2L2, MAFF, MAGT1, MALT1, MAN1A1, MAP1LC3A, MAP2K2, MAP2K3, MAP2K7, MAP3K1, MAP3K14, MAP3K8, MAP4, MAP4K4, MAP7D3, MAPK1, MAPRE1, MARCHF5, MARCHF7, MARCKS, MARCKSL1, MARVELD1, MATR3, MBNL1, MBNL2, MBP, MBTPS1, MCCC1, MCL1, MCM3AP, MCM7, MCM9, MCRIP1, MCU, MDC1, MDFIC, MDK, MDM2, MDM4, MECP2, MED12, MED13, MED13L, MED25, MEN1, MEX3C, MFGE8, MGLL, MGRN1, MIA3, MICALL1, MICU1, MIER1, MIER3, MINK1, MISP3, MKLN1, MKRN1, MLLT10, MOB1A, MOB1B, MOB3A, MORC3, MORF4L1, MOV10, MPC2, MRTFB, MSL1, MSN, MT-CO1, MT-CO3, MT-ND1, MT-ND5, MTARC2, MTF2, MTHFD1, MTM1, MTMR12, MTMR4, MVP, MXD1, MYADM, MYB, MYCBP, MYH9, MYL12A, MYL6, MYL9, MYNN, MYO1C, MYO1G, MYO5A, MYO9A, MYO9B, N4BP1, N4BP2L1, N4BP2L2, NACA, NACC1, NADK, NADK2, NAIF1, NAMPT, NAP1L1, NASP, NAXD, NCBP1, NCF1, NCK1, NCOA1, NCOA2, NCOA3, NCOA4, NCOA7, NCOR1, NCOR2, NDUFA3, NDUFB8, NECTIN2, NEDD1, NEDD4L, NEK3, NELFA, NET1, NEU1, NF2, NFE2L1, NFE2L3, NFKB1, NFKB2, NFKBIA, NFKBIB, NFKBID, NFKBIZ, NFYA, NFYB, NGRN, NIBAN1, NIPBL, NIPSNAP2, NKTR, NMNAT1, NMT1, NOCT, NOD2, NOL4L, NONO, NPAS2, NPEPPS, NPLOC4, NR4A3, NRAS, NRDE2, NRM, NRP2, NSA2, NSD1, NSD3, NSMCE1, NTAN1, NUAK2, NUB1, NUCB1, NUDC, NUDCD3, NUDT4, NUP107, NUP210, NUPR2, NXF1, NXN, NXNL2, OAT, OGA, OGDH, OGFRL1, ORMDL2, OS9, OSTF1, OTUB1, OTUD5, OTULIN, OXA1L, OXSR1, P2RY10, PABPC1, PABPN1, PACS1, PACSIN2, PAFAH1B1, PAIP1, PALM2AKAP2, PAM, PAN3, PAOX, PAPOLA, PARP10, PARP11, PARP12, PAXBP1, PAXX, PCBP1, PCBP2, PCGF5, PCMTD1, PCNP, PCNT, PCNX1, PCOLCE, PDCD1LG2, PDHB, PDS5A, PDS5B, PDZD8, PELI1, PET100, PEX11G, PFDN4, PFDN5, PFKL, PFN1, PGM1, PHACTR1, PHAX, PHC1, PHF1, PHF11, PHF12, PHF2, PHIP, PHKG2, PI4KA, PI4KB, PIGP, PIK3C2B, PIK3R3, PIM1, PIN1, PIP4P1, PIP5K1A, PJA2, PKM, PKN3, PLA2G5, PLAAT3, PLCL2, PLEK, PLEKHA1, PLEKHA2, PLEKHF2, PLEKHG2, PLEKHJ1, PLEKHO1, PLIN2, PLK2, PLSCR3, PLVAP, PLXNC1, PMAIP1, PMF1, PNISR, PNPLA6, PNRC1, POGLUT1, POLDIP3, POLR2A, POLR2B, POMC, PPA1, PPFIA1, PPM1B, PPM1D, PPM1J, PPP1R10, PPP1R11, PPP1R12A, PPP1R14A, PPP1R15B, PPP1R18, PPP1R2, PPP1R37, PPP1R7, PPP1R9A, PPP2CA, PPP2R1A, PPP2R5A, PPP2R5C, PPP2R5D, PPP2R5E, PPP4C, PPP4R3B, PPP6C, PPP6R3, PRAF2, PRDM2, PRDX2, PREX1, PRKAG1, PRKCA, PRKCB, PRKCI, PRKCSH, PRMT2, PRMT9, PROSER1, PRP4K, PRPF31, PRPF4, PRPF40A, PRPF6, PRPF8, PRPSAP1, PRR13, PRR14, PRR14L, PRR5, PRRC2A, PRRC2B, PRRC2C, PRSS12, PRSS2, PSMA1, PSMA2, PSMC1, PSMD1, PSMD13, PSMD3, PSMD7, PSME1, PSME2, PSMG4, PSPH, PTCH2, PTDSS1, PTGES3, PTGIR, PTK2, PTK2B, PTMS, PTP4A2, PTPA, PTPN1, PTPN11, PTPN13, PTPRE, PTRHD1, PUM2, PVR, PWWP2A, PXK, PXMP2, R3HCC1L, R3HDM4, RAB10, RAB2A, RAB33B, RAB4A, RAB5B, RAB6A, RAB8B, RAB9A, RABEP1, RABEPK, RABGAP1L, RABGEF1, RACK1, RAD17, RAD18, RAD21, RAD52, RAF1, RALGPS1, RALY, RAMP2, RANBP2, RAP2B, RAPGEF2, RASSF2, RASSF3, RASSF4, RBBP4, RBBP6, RBM23, RBM25, RBM27, RBM39, RBM43, RBM5, RBM6, RBPJ, RBPMS, RBX1, RCC2, RCSD1, RDX, REEP3, REL, RELA, RELB, RELL1, REPS1, REST, RETSAT, REV3L, RGS1, RGS16, RHBDF1, RHOA, RHOC, RHOF, RIC1, RIMKLB, RIN2, RING1, RIPK2, RNF10, RNF114, RNF115, RNF145, RNF150, RNF167, RNF19A, RNF19B, RNF20, RNF34, RNF4, RNF8, RNMT, ROCK1, RRAGC, RRAS, RRAS2, RSF1, RSRC1, RSRC2, RSU1, RTF1, RTN3, RTN4, RTRAF, RUBCN, RUNX2, RYBP, S1PR1, S1PR5, SACS, SAFB, SAFB2, SAMSN1, SAP130, SAP18, SARNP, SBDS, SBNO1, SBNO2, SC5D, SCAF8, SCN3A, SDE2, SDHAF2, SEC11A, SEC16A, SEC61A2, SEC61B, SELENON, SELENOT, SELPLG, SEPTIN11, SEPTIN6, SEPTIN9, SERBP1, SERF2, SERPINB1, SERPINB6, SERPINB9, SERPINE1, SERTAD1, SERTAD2, SERTAD3, SESN2, SESN3, SESTD1, SET, SETD5, SETDB2, SETX, SF1, SF3A3, SF3B1, SF3B2, SFPQ, SFR1, SGK1, SGPL1, SGPP1, SGTA, SH3GLB1, SH3KBP1, SHISA4, SHISA5, SHKBP1, SHOC2, SHOX2, SIAH2, SIK2, SIN3A, SINHCAF, SKIL, SKP1, SLAMF1, SLC15A4, SLC25A25, SLC25A29, SLC25A3, SLC25A5, SLC25A51, SLC25A6, SLC27A3, SLC2A1, SLC2A8, SLC30A1, SLC30A4, SLC35E3, SLC35F5, SLC39A13, SLC3A2, SLC4A2, SLC4A4, SLC66A1, SLC6A12, SLC71A1, SLC7A1, SLC7A11, SLC9A1, SLCO5A1, SLIRP, SLU7, SLX4IP, SMAD7, SMAGP, SMAP2, SMARCA2, SMARCA5, SMARCC1, SMARCE1, SMC4, SMC6, SMDT1, SMG1, SMIM12, SMIM7, SMURF2, SNAPC2, SNRK, SNRNP27, SNRPC, SNW1, SNX14, SNX20, SNX5, SNX6, SNX8, SNX9, SOCS2, SON, SP1, SP110, SP140L, SPAG9, SPECC1L, SPEN, SPICE1, SPIN1, SPINT2, SPNS1, SPOP, SPPL2A, SPRED1, SPRYD7, SPSB1, SPTAN1, SQSTM1, SREBF2, SREK1, SREK1IP1, SRGAP2, SRGN, SRP14, SRRM2, SRSF11, SRSF5, SSBP3, SSH1, SSR1, SSR2, SSR4, ST13, ST18, ST3GAL2, ST3GAL3, ST3GAL6, ST6GALNAC2, ST7, ST8SIA4, STAP2, STAT3, STAT4, STAT5A, STAT5B, STAT6, STING1, STK10, STK17B, STK24, STK38, STK4, STK40, STMP1, STRA6, STXBP2, STXBP3, SUB1, SUCLG2, SUCO, SUDS3, SUMO2, SUPT4H1, SUPT6H, SVBP, SWAP70, SYNGR2, SZRD1, TAB2, TACC1, TAF10, TAGLN2, TAMALIN, TANK, TAOK3, TAPBP, TAX1BP1, TAX1BP3, TBC1D1, TBC1D10A, TBC1D10B, TBC1D15, TBC1D16, TBC1D22A, TBC1D4, TBC1D8, TBC1D9B, TBCA, TBL1X, TBL1XR1, TCAF1, TCAF2, TCF20, TDG, TDRD7, TERF2IP, TFCP2, TG, TGFBR1, TGFBR3, TGIF2, TGS1, THRAP3, THUMPD2, TIMM17B, TIMM44, TK1, TLE4, TLR3, TLR6, TM2D2, TM4SF5, TMBIM4, TMCC3, TMED1, TMEM131, TMEM14C, TMEM150C, TMEM158, TMEM170A, TMEM184B, TMEM248, TMEM256, TMEM260, TMEM35B, TMEM39A, TMEM39B, TMEM50A, TMSB4X, TMT1A, TMTC4, TNFAIP3, TNFRSF13C, TNFRSF1B, TNFRSF9, TNFSF13B, TNIP1, TNIP2, TNPO3, TNRC18, TOB1, TOP2B, TOPORS, TOR1AIP1, TOR3A, TP53BP1, TP53INP1, TPM4, TPRG1L, TPT1, TRA2A, TRA2B, TRAF1, TRAF2, TRAF3, TRAF4, TRAF5, TRAF6, TRAF7, TRAFD1, TRAPPC10, TRAPPC2L, TRAPPC5, TREX1, TRIM21, TRIM31, TRIM33, TRIM68, TRIM8, TRIO, TRIOBP, TRIP10, TRIP12, TRIP4, TRIR, TRMT10A, TRMT1L, TRPM7, TRRAP, TSC22D1, TSC22D2, TSC22D3, TSLIG1, TSPAN13, TSPAN17, TSPAN3, TSPAN33, TSTD1, TTC3, TTC4, TTF1, TUBA1A, TUBA1B, TUBA1C, TUBB, TUBB4A, TUBB6, TUT7, TXNDC11, TXNDC9, TXNIP, TXNL1, TXNRD1, TYK2, TYROBP, UBA1, UBA52, UBAP1, UBB, UBC, UBD, UBE2B, UBE2G1, UBE2I, UBE2L6, UBE2W, UBE2Z, UBE4A, UBL3, UBN1, UBR2, UBR4, UBTF, UBXN1, UBXN4, UBXN7, UHRF2, ULK1, UNC45A, UPF1, UPF2, UQCR10, UQCRH, USP11, USP12, USP14, USP18, USP34, USP47, USP9X, UTP14A, UTRN, UXT, VAMP5, VARS2, VCP, VEGFC, VIPAS39, VIRMA, VMP1, VPS11, VPS25, VPS28, VPS54, VTI1B, VWA1, WAPL, WARS1, WDFY3, WDR1, WDR25, WDR44, WDR7, WDR73, WDR77, WIPF1, WIPI2, WNK1, WNT5B, WWP2, XPO1, XPO4, XPO6, XRCC5, YBEY, YPEL5, YTHDC1, YTHDF2, YWHAE, YWHAG, YWHAH, YWHAZ, ZBTB1, ZBTB10, ZBTB17, ZBTB18, ZBTB25, ZBTB38, ZBTB4, ZBTB7A, ZC3H10, ZC3H12D, ZC3H7A, ZC3HAV1, ZDHHC12, ZEB1, ZEB2, ZFAND3, ZFAND5, ZFAND6, ZFC3H1, ZFP36L1, ZFP64, ZFR, ZFTRAF1, ZFX, ZFYVE1, ZFYVE27, ZGPAT, ZGRF1, ZMAT2, ZMYM1, ZMYM2, ZMYM5, ZMYM6, ZMYND15, ZNF207, ZNF217, ZNF226, ZNF227, ZNF277, ZNF281, ZNF292, ZNF358, ZNF362, ZNF366, ZNF444, ZNF462, ZNF579, ZNF592, ZNF609, ZNF618, ZNF638, ZNF644, ZNF75D, ZNF771, ZNFX1, ZNRF1, ZRANB1, ZW10, ZYX, ZZEF1
